Gene lists read by software from the paper's tables and supplementary files (Rummagene). Names were converted to human gene symbols, whatever the organism studied; row order is not kept.

Genes (20): ADORA2A, AKR1B1, AKR1B10, APP, CASP3, CHIA, HRAS, HSP90AA1, IMPDH1, IMPDH2, LGALS1, MMP1, MMP12, MMP13, MMP2, MMP7, MMP8, PRKCA, TNF, TYR
Column: mmc1.pdf-1-HSP90AA1

Genes (5): CA1, CA2, CA3, CA7, TYR
Column: mmc1.pdf-2-CA2

Genes (11): ADORA2A, ADORA2B, ADORA3, AKR1B1, AKR1B10, APP, HSP90AA1, MMP12, MMP2, PRKCA, TNF
Column: mmc1.pdf-3-MMP12

Genes (23): AGL, ALB, APC, APOB, APOE, APP, ATP7B, GAA, GBA1, IL10, IL6, INS, LMNA, NOD2, NPC1, PKD1, PKD2, PKHD1, PNPLA3, PPARG, TGFB1, TNF, TP53
Column: mmc1.pdf-4-GeneCards

Genes (22): ABCA1, ADIPOQ, CBS, CTNNB1, G6PC1, GBE1, HADHA, HFE, IL1B, LDLR, LPL, LRP5, MFN2, NLRP3, PIK3CA, PSEN1, SERPINA1, SLC17A5, SMPD1, TERT, TNFRSF1A, VWF
Column: mmc1.pdf-4-GeneCards_1

Genes (20): ACADM, ACE, AKT1, APOA1, CRP, DYNC1H1, HNF4A, KRAS, LEP, LRRK2, MAPT, MARS1, MTHFR, PPARA, PRKCSH, RET, RUNX1, SEC63, SNCA, SQSTM1
Column: mmc1.pdf-4-GeneCards_2

Genes (16): CD36, CPT2, CTLA4, CYP2D6, CYP3A4, FASN, GANAB, GLA, GPT, HLA-DRB1, IFNG, LIPA, LIPC, MPZ, TLR4, VCP
Column: mmc1.pdf-4-GeneCards_3

Genes (20): ABCA4, ACADVL, COL1A1, CPT1A, CYP2E1, FABP1, FADS1, FAS, GDAP1, HBB, MUTYH, NOS3, PHKA2, PLA2G6, POLG, PRKN, PRNP, PTEN, PYGM, STAT3
Column: mmc1.pdf-4-GeneCards_4

Genes (21): AARS1, BSCL2, CCL2, CDKN2A, CETP, DNM2, EGFR, F2, FABP2, GALC, GGT1, GYS2, HEXA, IGF1, INSR, MTTP, NAGLU, NEFL, SH3TC2, SLC37A4, VDR
Column: mmc1.pdf-4-GeneCards_5

Genes (19): ABCB4, ATP7A, BCKDHB, BRCA1, CFTR, CYP2C19, HLA-B, HLA-DQB1, IGHMBP2, MTOR, NR1H4, PNPLA2, PON1, PSAP, PYGL, SOD1, SREBF1, TTR, UGT1A1
Column: mmc1.pdf-4-GeneCards_6

Genes (21): ABCD1, BRAF, BRCA2, CEP290, CFH, CYP1A1, CYP1A2, CYP2C9, ENG, ESR1, FBN1, FIG4, GJB1, HEXB, HNF1A, ICAM1, KIF1B, LCAT, NOTCH1, SERPINE1, SLC2A1
Column: mmc1.pdf-4-GeneCards_7

Genes (18): ABCB1, ABCB11, ABCG8, AR, BCKDHA, CASP8, HMOX1, KIT, MMACHC, MT-ATP6, PEX6, PINK1, PRX, RYR1, SBF2, TSC2, VEGFA, VHL
Column: mmc1.pdf-4-GeneCards_8

Genes (19): ABCG5, AGT, ALG8, CXCL8, CYBB, FABP4, GSTM1, HADHB, HNF1B, IRS1, MPO, MSR1, MT-ND1, NRAS, PMP22, PPARGC1A, PRKAG2, PTGS2, TNFRSF11B
Column: mmc1.pdf-4-GeneCards_9

Genes (21): APOC3, BDNF, CYP27A1, DBT, ERBB2, FGFR1, GARS1, GNAS, GSTP1, HIF1A, HMGCR, IL1A, LAMP2, LEPR, NPC2, PARK7, RBP4, SCD, STING1, TRMU, TRPV4
Column: mmc1.pdf-5-MIR183

Genes (20): ABCC2, ACOX1, ALDH2, CAT, COMT, CREBBP, CYBA, GCK, GYS1, HRAS, HSPB1, MMP9, MTR, NFE2L2, PCSK9, PFKM, RETN, SFTPC, SIRT1, SLC22A5
Column: mmc1.pdf-5-FADS2

Genes (23): ACADS, AFP, BAX, CAV1, ELOVL4, FA2H, IL1RN, IL2, IL4, JAK2, MET, MUC1, PHKG2, PHYH, PSEN2, PTPN22, RAPSN, REN, RPL36A-HNRNPH2, SLC2A2, SMAD4, TUG1, UCP2
Column: mmc1.pdf-5-ATM

Genes (19): ATG7, BCL2, CDH1, CP, CYP2A6, EGR2, F9, HSD17B4, INF2, MT-ND5, MYC, NDRG1, NF1, OTC, RXRA, SCN5A, SLC25A13, SYNJ1, UMOD
Column: mmc1.pdf-5-TLR2

Genes (23): AIFM1, ALPL, CCND1, CYP7A1, ENPP1, FASLG, GHRL, GNE, GUCY2D, HSD17B10, IDH1, IL18, JAG1, MED25, MMP1, NBAS, NFKB1, PHKB, POLGARF, PTPN11, SATB2, TNFRSF11A, YARS1
Column: mmc1.pdf-5-COL1A2

Genes (23): ACACA, ASPA, CYP2B6, F5, G6PD, GFAP, HMGCL, HTT, IGF2, KRT18, LRP6, MBL2, MMUT, MORC2, MPV17, MUSK, NR1H2, NR1H3, PEX1, SLCO1B1, SOD2, TTN, YAP1
Column: mmc1.pdf-5-NOS2

Genes (18): ABCA3, ALMS1, APOA5, C3, CYP19A1, CYP1B1, ELP1, F8, FABP3, FAR1, IL17A, MEFV, MSH6, MT-CYB, NR3C1, SDHB, SPG11, STK11
Column: mmc1.pdf-5-MIR221

Genes (21): ABCC8, ALG9, BMP6, BMPR2, FABP5, FH, GSTT1, HAMP, HLA-DQA1, IL21R, ITCH, JUP, LRSAM1, MAPK8, MECP2, MME, MYH7, MYO5B, PAH, PMS2, TARDBP
Column: mmc1.pdf-5-HSD17B13

Genes (24): BGLAP, COL2A1, FAAH, FOXP3, GCDH, GRN, HADH, IL10RA, KCNQ1, MAPK1, MT-CO1, MT-ND3, MT-ND4, MTMR2, NCF2, PPARD, PSMB8, SLC25A20, STAT1, SURF1, TF, TPP1, UGT1A6, UGT1A9
Column: mmc1.pdf-5-NR1I2

Genes (22): ADA, ALOX5, ARG1, ASAH1, CCR5, CNR1, CTSD, FGD4, FGFR3, GCG, IDH2, JUN, LIPE, MMP2, MTRR, NR4A2, PKLR, PLEKHG5, POMC, SCARB1, UGT1A7, XIAP
Column: mmc1.pdf-5-ETFDH

Genes (24): ALDH3A2, ASL, ATP2A2, BCS1L, CASP3, COL4A1, EDN1, EDNRB, EGF, EPHX1, EPO, FGFR2, GLUL, HP, IL6R, MLH1, MLXIPL, MSH2, MT-ND2, PEX16, PROM1, TMEM67, UGT1A4, VCAM1
Column: mmc1.pdf-6-IL2RA

Genes (23): ADRB2, ATP8B1, BEST1, CDC25A, CDKN1A, CLCN1, CYP17A1, DMD, DNAJB11, ERCC2, FGF23, FTO, GAPDH, HNRNPA2B1, IFNA1, KCNJ11, MT-CO3, MT-ND6, NAT2, NBN, PIK3R1, SCN9A, TCF7L2
Column: mmc1.pdf-6-MIR23A

Genes (23): AGTR1, ALDOB, COPA, CYCS, CYP2C8, CYP3A5, DNM1L, FAH, FGF21, HGF, HLA-A, LITAF, MYH9, PLP1, PRKAA2, SELE, SMAD3, SMARCA4, SPP1, TGFBR2, TSC1, UGT1A8, XBP1
Column: mmc1.pdf-6-DSP

Genes (22): ABHD5, ACADL, ARSA, B2M, BCHE, CD40LG, CDKN1B, CES1, CHAT, EP300, ETFA, FABP6, FOS, GATA3, IL10RB, IL12RB1, NAGA, PC, RELA, SERPINC1, SRC, XDH
Column: mmc1.pdf-6-FABP12

Genes (20): ADAM17, ASS1, ATXN2, CASR, CD4, DPYD, F3, FADD, FN1, IDUA, IL13, LPA, PDCD1, PEX5, PIK3CG, SDHD, SLC11A1, SLC40A1, THBD, UGT1A10
Column: mmc1.pdf-6-PDGFRB

Genes (23): ACSL4, ACTB, AKT2, AMACR, CD8A, CHEK2, CLU, CPS1, FTH1, IFIH1, IKBKG, IL23R, OCRL, PLCG2, RPE65, SFTPB, SHBG, SLC27A2, TANGO2, TFR2, TH, TNFRSF1B, UCHL1
Column: mmc1.pdf-6-GSK3B

Genes (21): CACNA1A, CDKN2B, FMR1, GPHN, LTA, MAOA, MIF, MT-CO2, PCK2, PDGFRA, PEX2, POMGNT1, PPT1, SCARB2, SPATA22, SST, TM6SF2, TNFSF11, TRAF6, TYMP, WT1
Column: mmc1.pdf-6-UCA1

Genes (22): ACAD9, ADH1B, ADH1C, APOA2, ATXN3, CCL5, CLN3, CRB1, DNMT1, ETFB, FTL, IGF1R, LDHA, MMP3, MVK, NLRP1, RAF1, SCN1A, SDHA, SLC6A3, TG, TIMP1
Column: mmc1.pdf-6-SLC6A4

Genes (23): AHR, CAV3, DGAT1, EIF2AK3, HSD11B1, MAP2K1, PEX12, PEX7, PMM2, PPIG, PRPH2, PTCH1, RAD50, RIPK1, RNF213, RRM2B, RUVBL1, SCO2, SEC61A1, SLC2A4, SYK, TFG, TRIM2
Column: mmc1.pdf-6-DPP4

Genes (22): ABCC6, ACACB, ADAMTS13, APOC2, CALCA, CARD11, CD79A, CDKN3, DLD, EHHADH, FADS3, FARSB, GCKR, GLB1, IGF2R, IRF5, LBR, NCF4, PLA2G7, PLAU, SMN1, SPTLC1
Column: mmc1.pdf-6-UGT1A

Genes (22): BTD, CD40, CYP7B1, DRD2, FCGR2A, FLNA, GM2A, GUSB, HLA-C, IL1R1, IRS2, ITGB1, LCN2, MYBPC3, NPHP3, NPY, NQO1, PLA2G4A, RAB7A, RDH12, SLC27A1, UGT1A3
Column: mmc1.pdf-7-CXCR4

Genes (23): COX5A, DCTN1, DNMT3A, GAREM2, HJV, HNRNPA1, HSPG2, IGFBP1, IGFBP3, NFKBIA, NOTCH2, OPA1, PANK2, PLA2G2A, PLG, SLC25A4, SREBF2, TBK1, TWNK, TYMS, UCP1, USH2A, ZAP70
Column: mmc1.pdf-7-C4A

Genes (25): ABCC1, ABCG2, ACTA2, AGXT, ALDOA, FAM13A, FFAR4, FLT3, FOXO1, KARS1, LARS1, LRP1, MAT1A, MDM2, MYD88, PARP1, PHKA1, PRKAR1A, RB1, SLC27A4, SOCS1, SOX10, SP110, TGFB2, TPMT
Column: mmc1.pdf-7-DNAH8

Genes (24): ADRB3, APBB1, ATRX, AXIN1, BARD1, BMP2, C9orf72, CALR, CFI, CLCNKB, CST3, ERBB3, GH1, GJA1, HBA1, IRAK1, NCF1, NPHP4, RHOA, SCP2, TBX5, TFRC, TREM2, TSHR
Column: mmc1.pdf-7-MAPK14

Genes (23): AHSG, BACE1, BAP1, CC2D2A, CSF1R, CYP21A2, DSG1, ENO3, FUS, GATA4, GFER, GYG1, HMGB1, KDR, KL, MEN1, MMAA, MYOM1, NOTCH3, NPPA, POLG2, RPGRIP1L, TET2
Column: mmc1.pdf-7-PCCB

Genes (23): APOC1, CBL, CDK4, DHFR, ECHS1, ELN, ELOVL1, ELOVL6, GJB2, HSPA4, IFNGR1, LRAT, MITF, MMAB, PEX10, PTPRC, SERPINA3, SHH, SLC12A1, SLC4A1, TNFAIP3, TYR, UCP3
Column: mmc1.pdf-7-ELOVL2

Genes (24): ABCD3, ABL1, BCAP31, CD14, CD46, COASY, DES, DGUOK, F7, FLT1, HBA2, HSP90AA1, IL7R, MKS1, NPHP1, PRKAA1, PRKACA, RINT1, SNAP25, STAT4, TJP2, TRAF2, VAPB, VPS35
Column: mmc1.pdf-7-FBP1

Genes (24): ACSL1, ADA2, ADIPOR2, ANGPTL3, ATP2A1, CD274, CEBPA, CXCL10, CYP27B1, ELOVL5, EPHX2, GHR, HK1, HSPD1, ITGB3, LRRC56, MBOAT7, MMADHC, PALB2, PLIN1, PON2, PRL, SELP, TFAM
Column: mmc1.pdf-7-RUNX2

Genes (23): AIRE, CHUK, CXCL12, CYP4A11, DGAT2, DKK3, EDN3, EIF2AK4, ELANE, EZH2, FABP7, GALT, IL5, JAK1, NAMPT, NDUFS4, NPPB, PEX13, PEX26, POR, SAR1B, SMAD2, VIM
Column: mmc1.pdf-7-MT-ATP8

Genes (22): ACVRL1, AHI1, CDK2, CREB1, CSF3, FGF2, GAMT, GNMT, HSPA5, IFT140, IKBKB, IL12B, KRT8, NEU1, PEMT, PLAT, SF3B1, SFTPD, SHOC2, TBP, TGFBR1, WDR19
Column: mmc1.pdf-7-DDC

Genes (21): ACTA1, AGPAT2, AKR1D1, ALPP, BRIP1, CD44, COL4A4, EDNRA, FECH, FGA, HSD3B7, HSPB8, PCCA, PRPS1, PSMB9, SBF1, SFTPA1, SORL1, TUBA1A, WFS1, WWOX
Column: mmc1.pdf-8-HPRT1

Genes (18): ABCD4, ACHE, ACSL5, AGER, BBS1, BSND, GP1BA, IDS, IL12A, KEAP1, MC4R, NR1I3, OFD1, PFKL, PRKCD, PTGS1, SP1, ZMPSTE24
Column: mmc1.pdf-8-MIR199B

Genes (23): CTSB, DCDC2, DHCR7, FGB, GALNS, GLUD1, HSPA8, HTR2A, MAOB, MAPK3, NGF, NKX2-5, NPM1, OPTN, PCK1, PEX14, RTEL1, SDHC, SEPSECS, SF3B2, TREX1, UGT1A5, XRCC1
Column: mmc1.pdf-8-PEX19

Genes (24): ANGPT2, APOA4, APOH, ATP1A1, CCN2, CLN6, CNGB3, DLG4, ERCC1, ESR2, GCLC, GPD1, GRIN2B, GSR, INPP5E, ITGAM, KCNH2, NDUFS1, RBCK1, SLC12A3, SLC34A1, SMARCB1, TLR3, TRAF3
Column: mmc1.pdf-8-CHD7

Genes (25): ALK, ANO5, CD28, COL4A5, CYP4V2, EPAS1, FFAR1, FOXM1, GLI3, HLA-DPB1, LMBRD1, LMNB1, MLC1, NEK1, PAX2, PDGFB, PIK3CD, PTH, ROCK1, RPS27A, SMARCAL1, SPG7, SPINK1, TNNT2, VKORC1
Column: mmc1.pdf-8-CAVIN1

Genes (22): AKR1A1, BAAT, BTK, CDKAL1, CTNNA1, DAXX, EPCAM, GATA1, GPC3, KRT19, MECOM, MLYCD, MUC5B, NEFH, PDHA1, PKM, PLIN2, PSMB4, RYR2, SKP2, SLC10A1, SOCS3
Column: mmc1.pdf-8-MIRLET7A1

Genes (22): ABCA7, ACOX2, ARSB, ATF4, BIRC5, COL3A1, CX3CR1, CYP46A1, EIF2B5, ELOVL7, FLG, FLNC, GJC2, ITGB2, LTF, NOS1, PDX1, PEX11B, RPGRIP1, SETX, SLC22A4, SOS1
Column: mmc1.pdf-8-FOXO3

Genes (23): ATP1A2, ATP1A3, CDC42, CDH23, CFHR5, COX10, CYP4F2, F10, FFAR2, FGFR4, FMO3, GPT2, IFNA2, IL6ST, LYN, MAP1B, MAP2, NDUFV1, NR3C2, NTRK1, SOX9, TLR5, TNNI3
Column: mmc1.pdf-8-MIR99A

Genes (23): ADAM10, APOL1, BMP4, CNTNAP2, CYP11B2, HLA-G, HTRA1, HTRA2, IFT172, IL15, MTHFD1, PCNA, PRF1, RAD51, RAG2, RLBP1, SLC27A5, TAFAZZIN, THBS1, TLR9, TPO, VLDLR, VPS13C
Column: mmc1.pdf-8-PHOX2B

Genes (23): ASXL1, BCL10, CCK, CD34, CDK1, COG2, COL4A2, DBH, DNMT3B, GATAD1, GC, GLE1, GPX1, GRIN2A, JAK3, KMT2D, LAMP1, MBP, MKI67, OGG1, PEX3, RHO, SLC16A1
Column: mmc1.pdf-8-MIRLET7I

Genes (22): ACSF3, ATP13A2, BCL2L1, CSF2, DDIT3, FKRP, GIGYF2, GNPTAB, KCNJ1, KNG1, KRT14, LIPG, LOX, LPIN1, LRPPRC, MAG, PGR, PIK3C2A, PRDX1, PRKAB1, SLC10A2, TKFC
Column: mmc1.pdf-9-IL2RB

Genes (20): ACSL3, ADAR, ADIPOR1, AHCY, CFHR1, GATA6, GK, GLS, IQCB1, MB, MED12, MTUS1, MYH11, NKX2-1, PNKP, PSTPIP1, S100A9, SCO1, WRN, ZEB2
Column: mmc1.pdf-9-MIR96

Genes (23): ANK2, BAG3, CASP1, COL7A1, CYP11A1, CYP2U1, DAG1, FBXO7, FOCAD, FUCA1, GFPT1, GNB3, GPAM, NGLY1, PNPLA6, PPM1K, S100B, SMN2, SPAST, STAT5B, TAT, TCF4, TIMP2
Column: mmc1.pdf-9-ERLIN2

Genes (21): ALDH5A1, ALOX12, ATG16L1, BTNL2, C19orf12, CDKL5, CHI3L1, GLP1R, GNB4, HARS1, HDAC1, HDAC9, ITGAL, MALT1, PDK3, RAC1, RAG1, SELL, TSFM, TXN, VPS33B
Column: mmc1.pdf-9-CDK5

Genes (23): ACE2, ACTC1, BCR, C5, CAMTA1, CCL11, CEBPB, CTSA, DHTKD1, EIF2AK2, ETV6, FXN, HAX1, IFNB1, MFSD8, MYL2, PAX6, PECAM1, PLCG1, PRTN3, RARA, S100A8, SGSH
Column: mmc1.pdf-9-MICA

Genes (24): ABCC3, ACADSB, ANXA5, AURKA, BHMT, CACNA1C, CHGA, CRX, CSPP1, EMD, FANCI, FLAD1, GDF15, IRF1, KRT5, MCM3AP, NF2, NPHS1, OAT, PEPD, PGK1, SAG, SMAD7, SRD5A2
Column: mmc1.pdf-9-COL4A3

Genes (24): ADSL, APTX, BBS2, CASP9, CD27, CRAT, CSF1, FLNB, GCH1, IFNAR2, NPHS2, NRG1, OGDH, PGAM2, PLTP, SCAPER, SERPINA6, SGPL1, SLC25A19, TLR7, TNFSF10, TOMM40, TULP1, WRAP53
Column: mmc1.pdf-9-COL5A1

Genes (24): ABCB7, ABCG1, ACAD8, BLM, CAPN10, CAPN3, CR1, CRH, ERCC4, ERLIN1, GOT2, IKZF1, IVD, LGALS3, MCOLN1, MECR, NAGS, NDUFS2, POLR1C, POLR3A, PRDM8, SOAT1, TAF1, TNFSF15
Column: mmc1.pdf-9-RAD51C

Genes (22): BMPR1A, COL11A1, DICER1, DRD4, DYSF, ERBB4, GPI, HSD11B2, HSPA1A, IL4R, MMP14, NDUFAF5, NPC1L1, NR5A2, NTRK2, RAB33A, SAA1, SOST, SRA1, STAR, TAP1, TNXB
Column: mmc1.pdf-9-FLCN

Genes (22): ACAT1, ACBD5, BAD, CNTNAP1, CUBN, DOCK6, FANCD2, GATA2, GATM, HLCS, LRPAP1, MAP3K5, MASP2, MRE11, MYO7A, RASSF1, SERPINF1, SHC1, SLC30A10, TK2, TMPRSS6, TRAF1
Column: mmc1.pdf-9-HPD

Genes (21): ADK, ALDH18A1, AMPD1, ATP2C1, CCL3, CLN5, CXCR3, DKK1, EIF2S1, IDO1, ITGA3, MPL, PGM1, PRKCQ, PTH1R, SCN2A, SETD2, SI, SLC25A15, SLC27A6, TFAP2A
Column: mmc1.pdf-10-FABP5P3

Genes (24): ACP5, ACY1, CDKN1C, CKB, ELOVL3, FBLN5, FCGR3A, GZMB, HBG2, KRT7, MCCC1, MT-ND4L, NIPSNAP3B, PRKCA, PTPN1, RELN, SLC9A3, SULT1A1, SUOX, TAP2, TGFB3, THPO, UROD, ZFYVE26
Column: mmc1.pdf-10-ALDH9A1

Genes (23): A2M, BIRC3, CCR2, CDH13, CFAP418, CHCHD10, CTNS, EIF4G1, FAR2, FLT4, GBA2, IL22, IL7, ITPR3, LACC1, MAN2B1, NR0B2, PTK2, TFEB, TGFA, TKT, TMEM216, TPM1
Column: mmc1.pdf-10-DLAT

Genes (23): ACO2, ATP5F1A, BECN1, CACNA1S, CKM, CS, ECE1, ENO1, ETHE1, FASTKD2, GALK1, HMGCS2, IDE, KIF1A, MUC16, ODC1, PLD3, RANBP2, RPS6KB1, SCN4A, SKIC2, SLC26A4, SPATA7
Column: mmc1.pdf-10-GRB2

Genes (23): ALDH1A1, ALOX15, CASK, CD2AP, CDK6, CEL, CTH, CUL3, FFAR3, H6PD, HGSNAT, HMBS, HMGA1, IL3, KITLG, MCCC2, MGMT, PLEC, RAC2, SLPI, SPARC, TIA1, TP73
Column: mmc1.pdf-10-PRKG1

Genes (22): BSG, CFB, CLOCK, COL17A1, CYB5A, DDOST, DECR1, FOXA2, GLDC, GPX4, GSTM3, HK2, IRF3, LAMA2, MMP13, MYH6, POLD1, PON3, RASA1, TUBB3, UGT2B7, WNT1
Column: mmc1.pdf-10-SLC7A7

Genes (22): ANGPTL4, CACNA1F, CD163, CHIT1, CR2, CRYAB, CYP11B1, CYP24A1, DEGS1, EIF2B2, GLS2, GNA11, HCRT, IL21, MST1, MYLK, POMT1, RARRES2, RPGR, SH2B3, TAF15, YARS2
Column: mmc1.pdf-10-C4B

Genes (23): ATP6AP1, CD19, CIITA, CLCN7, COQ2, DRD3, F13A1, FBXW7, GCGR, HDAC2, PAPPA, PCYT1A, RARB, SAMHD1, SDC1, SDCCAG8, SIRT3, SLC13A5, SLC34A3, STAT6, TPI1, USF1, VTN
Column: mmc1.pdf-10-RNASEH2B

Genes (22): AGK, ANXA11, CYP2J2, DEPDC5, GNRH1, GSS, IL33, KHDRBS1, MKKS, NFAT5, NOTCH4, NR5A1, PCSK1, PDP1, PKP2, RIGI, RMND1, SLC39A8, SMARCA2, STX1A, TEK, TP63
Column: mmc1.pdf-10-CCR1

Genes (24): ACSL6, AOX1, APRT, ARV1, COQ8A, DKC1, DNAJC5, EYS, FARSA, HNRNPH2, ITGA2B, MATR3, MYCN, PARN, PHEX, PIK3CB, POLR3B, SNAP29, SPTAN1, STEAP4, SULT2A1, TIMP3, USP53, ZIC3
Column: mmc1.pdf-10-NLRP12

Genes (24): ACAN, AVP, BBS9, CASP10, CHMP2B, CPOX, DCN, DNAJB6, FHIT, HACL1, HDAC6, MTM1, NDUFAF6, NDUFB9, PDGFRL, SARDH, SOX2, STAT5A, SYP, TBX4, TFE3, TOE1, TRIM32, XRCC2
Column: mmc1.pdf-11-IFNL3

Genes (25): C11orf65, CD55, CEACAM3, CFHR3, COL9A3, CPT1B, DGKE, DNAJC13, E2F1, ENO2, FLVCR1, FYN, HTR1A, IRF4, ITPR1, MAPK10, MDH2, MMP7, NDUFS7, RNASEH2C, SETBP1, SKP1, TTC7A, UNC13D, VAPA
Column: mmc1.pdf-11-NARS2

Genes (24): AIPL1, AKT3, ALOX5AP, ANGPTL8, ATP6AP2, CDH2, CEACAM5, COMP, DYRK1B, FBXL4, FCGR3B, HAVCR2, HBG1, IL1RAPL2, OSTM1, PMP2, RPTOR, SOAT2, TCN2, TNFSF13B, TPK1, TYK2, UROS, XRCC3
Column: mmc1.pdf-11-PNLIP

Genes (24): ATL1, AXIN2, BLK, CA2, CFAP410, ERCC6, GDF2, GNAQ, HGD, IRGM, KIF5A, LDLRAP1, MAX, MTA1, NGFR, PALLD, POLE, PYY, RAB9B, SELENON, SLC52A3, TRAF7, TSPO, TWIST1
Column: mmc1.pdf-11-PIEZO1

Genes (23): ACOX3, AKR1B1, ANO10, AP1S1, BBS12, CCNA2, CD59, DIAPH1, DVL2, EIF2B4, ERCC3, HSP90B1, KCNJ10, LIG4, MCL1, ONECUT1, OPA3, PDHX, SGK1, SLC27A3, SRD5A3, TNFRSF10B, UMPS
Column: mmc1.pdf-11-NME1

Genes (21): ACOT8, ALDH7A1, CD209, CYLD, DAO, DSG2, DST, GRHPR, HCFC1, KCNJ5, LPIN2, MASP1, NAT1, P4HB, PLAUR, POU5F1, PSENEN, TALDO1, TRAF5, VAMP2, WNK1
Column: mmc1.pdf-11-PROS1

Genes (24): AFG3L2, ALAD, BBS4, CLN8, CXCL9, DBNL, DTNBP1, EIF2B1, EPHB4, GPBAR1, IGF2BP2, IREB2, ITGA4, KLF1, OXTR, PRSS1, SLC12A4, TBC1D24, TFDP1, TMEM126B, TOP2A, TRAP1, TRPV1, TUBB
Column: mmc1.pdf-11-CYP4F3

Genes (23): ABCA12, AIP, ANK3, APEX1, ARID1A, DYNC2LI1, FANCC, GLI1, GMPPB, LMNB2, MEF2C, NCSTN, NSD1, SCN1B, SERPINH1, SLC25A1, SORD, SPTBN1, STUB1, TGM1, TLR1, XRCC4, YWHAE
Column: mmc1.pdf-11-TNPO3

Genes (24): ACLY, BCL2L11, CCR6, COX15, COX6A1, CSTB, DNASE1, DYRK1A, ELAVL1, ERCC5, ERCC8, FANCM, GGCX, GSTA1, HPGD, HSD3B2, MAGI2, MMP12, MOG, PAFAH1B1, SLC1A2, SUCLG1, SUMF1, WNT5A
Column: mmc1.pdf-11-SIRT6

Genes (23): AAAS, ADM, ALS2, CCL20, CCNH, CD86, FUT2, GNAO1, HAVCR1, HEPACAM, KMT2A, NDUFA13, NDUFS3, NDUFV2, OPRM1, PNPO, ROCK2, SCNN1B, STX3, STXBP1, UBE3A, VDAC1, VRK1
Column: mmc1.pdf-11-IGFBP2

Genes (23): AGPS, ASPM, ATIC, CDC73, CLCNKA, CSNK2A1, DPM1, GAD1, IHH, KCNQ2, MERTK, MUC2, NR2E3, PFN1, POMT2, PPOX, RBP1, SMO, SYNE1, TGM2, TNFRSF10A, UBC, WDR45
Column: mmc1.pdf-12-L1CAM

Genes (23): ACTN4, BAK1, CYB5R3, FCGR2B, FKTN, FOXP1, GAP43, GRIN1, IL2RG, KCNE1, MAP1LC3A, OXA1L, PDE11A, POGLUT1, RAD51D, RECQL4, RORA, SGCD, SLC26A1, SLC29A3, SMARCC1, SMARCE1, SMC1A
Column: mmc1.pdf-12-PWAR1

Genes (25): ALDH1A2, BBS10, CD80, COQ4, DBI, EARS2, FANCA, FZD4, IAPP, KCNN4, LCK, LRP2, LSM2, MCEE, MUC5AC, PIGA, PNPLA8, POU2AF1, SEC23B, STS, SUCLA2, TECR, TINF2, TOR1A, WNT4
Column: mmc1.pdf-12-UGCG

Genes (25): AKR1C3, ATF6, AURKB, CHKA, CSNK2B, DHCR24, FAAH2, FOXG1, FOXRED1, GOLM1, IL17RA, KLK3, MAP2K2, MPI, OLR1, PDK4, PTS, SLC26A2, SRD5A1, STN1, TTPA, TXNRD2, VPS33A, WDR35, YY1
Column: mmc1.pdf-12-NDUFAF1

Genes (23): ABCD2, BLVRA, BRAT1, COMMD1, FEN1, GAL, GAST, GNPAT, GNS, GOT1, MGP, MYB, MYH14, NEB, NEUROD1, PDE5A, PPP2R1A, RPL11, SBDS, SCT, SMARCD1, TRIM28, VAMP1
Column: mmc1.pdf-12-COL11A2

Genes (24): ABCC9, ABO, AKR1C4, B9D2, DHX9, DNAJB2, ETS1, GLI2, IMPDH1, LONP1, MAP1LC3B, NFKB2, NMNAT1, NR2F2, PHGDH, PI4KA, PTRH2, RBPJ, SIGMAR1, SLC25A10, TAF6, TNFRSF13B, TRADD, TUBB4A
Column: mmc1.pdf-12-GAK

Genes (23): ACAA1, ACSM2B, ADD1, ALDH4A1, ANPEP, ATG5, BICC1, BICD2, CD38, CERKL, CNP, DARS2, EDAR, FOXC2, HDAC4, IARS1, ITGA2, NCOR2, NEK9, P2RX7, SFPQ, SLC22A1, SLC25A46
Column: mmc1.pdf-12-TPH1

Genes (24): ANG, ATXN1, BBS7, C1QBP, C2, CLDN1, COL6A1, ERN1, EWSR1, FGF19, FURIN, IFNGR2, KAT5, LCA5, MC1R, MGST1, PLCE1, PML, RNASE3, SLC12A6, TYROBP, UBQLN2, UFC1, ZPR1
Column: mmc1.pdf-12-PRPF31

Genes (23): ALDH3A1, ALG6, AMPD3, ANXA2, ARL6, CIDEC, EIF2B3, HACD1, HHEX, IL18R1, IL37, LIF, LYST, MAP3K7, NRP1, PITX2, PRKD1, PROC, RASGRP1, SLC2A9, TJP1, VEGFC, ZEB1
Column: mmc1.pdf-12-FGG

Genes (23): ABCB6, AUH, B9D1, BRD4, CD47, CTCF, EGR1, GRK1, IFT74, MEF2A, MMEL1, MOGS, PLCB1, PRKDC, PRMT7, SCNN1G, SIRT2, SLC25A27, SLC3A1, SMC3, TMEM231, TP53BP1, VCL
Column: mmc1.pdf-12-HNRNPK

Genes (21): ALG1, AP3B1, BID, BIN1, BMAL1, CES2, COPB1, FAF2, FDFT1, GABARAP, HOXA13, KHK, NCOR1, PGF, PTPA, PYGB, RHD, SFRP4, SORT1, TRRAP, VPS13B
Column: mmc1.pdf-13-CFLAR

Genes (23): ACSM3, CCL4, CHCHD2, COL18A1, GFM1, HMGA2, IFNAR1, KLF6, LIPT1, MAF, MYO9B, NTS, OSM, PICALM, PIGQ, POFUT1, RPL5, SETD1B, TCIRG1, TMEM237, VIP, XPO1, XRCC5
Column: mmc1.pdf-13-CAST

Genes (23): ADRB1, ANK1, ANKH, APOD, ATRIP, CHM, CTSG, DCX, DDX39B, DPYS, EBP, FHL1, GNB1, HPX, HSD17B12, HSPA6, IMPG2, ITGB4, KCNMA1, LBP, PYCR1, THBS2, TMPO
Column: mmc1.pdf-13-ADGRV1

Genes (24): ATAD3A, CHKB, CYP26A1, FNDC5, FSHR, GAB2, HLA-DRA, KIAA0586, KRIT1, LAMB2, LAMP3, LCT, MTFMT, MUC4, NDUFA6, NT5E, PARL, PHB1, PIK3C3, SLC18A2, SLC25A12, TLR8, VIPAS39, VPS13D
Column: mmc1.pdf-13-TBXAS1

Genes (20): CANX, GSN, ICOS, ITPA, LTBP3, MAGED2, MGLL, NNMT, NR0B1, NSD2, PAX4, POSTN, SACS, SHMT1, SLCO2A1, SNAI1, SYT1, TLR6, TNIP1, XPR1
Column: mmc1.pdf-13-CXCR2

Genes (23): ARL13B, CA5A, CAD, CLPB, COQ9, EXT2, IFT43, IL17F, JAZF1, LARS2, LTBP1, MFAP5, OAS1, PDSS1, PPP1CB, PRKACB, RORC, SKIC3, SLC5A6, STIM1, TRIB1, TRIM21, YBX1
Column: mmc1.pdf-13-PTHLH

Genes (23): AARS2, DOCK7, DPAGT1, HNMT, IFT122, ITPKC, JMJD1C, LSM7, LZTR1, MGST3, MMP8, MTA2, NADK2, PIK3R2, PPP2CA, SGCB, SLC30A8, SPTBN2, TCTN2, TGIF1, TUBB2B, UBE2L3, WAS
Column: mmc1.pdf-13-SLC5A2

Genes (25): AASS, ACAA2, ACO1, ACTG1, AGRP, CALM1, CAPRIN1, CDX2, DCAF17, DUOX2, EPRS1, FTCD, G6PC3, HBEGF, HLA-DPA1, LDB3, MICB, MOCS2, NCAM1, PIGL, PRDX5, PTGIS, RAB27A, RECK, SLC1A3
Column: mmc1.pdf-13-EZR

Genes (23): ACP1, ADCY10, ADH5, AMT, ANGPT1, CARM1, CKMT2, CNTF, CTNND1, CYP4F22, FGF3, IMPDH2, KIF12, LARGE1, MAP3K20, NDE1, NDUFS8, PAX8, PSMG2, THRB, TNFSF4, XPC, XRCC6
Column: mmc1.pdf-13-PLOD1

Genes (22): AGA, ARX, CNGA3, CTSK, DDX3X, DNM1, EEF1A1, EXOSC3, EXT1, FOLR1, IL18BP, MGAM, MRPL44, PPP1R3A, REST, RPS6KA3, RPSA, STX11, TMEM70, UFD1, UGT2B15, USP7
Column: mmc1.pdf-13-SNCB

Genes (21): APPL1, CCNB1, CD68, CD9, CDK5RAP3, COQ8B, COX4I1, FADS6, GPLD1, GSK3A, IAH1, LIFR, LYRM7, MCU, PRKCZ, PSMC3, SMARCC2, TAF4, TPM2, VMA22, YWHAQ
Column: mmc1.pdf-14-BBS5

Genes (23): ANXA1, BBIP1, BCKDK, C1S, CDH4, CYP4F11, FGF1, FKBP5, GEMIN4, ITGA6, ITIH4, KCNV2, OTULIN, OTX2, OXT, PADI4, PDXK, PLK1, RD3, RPS19, SERPINF2, SOD3, SULT1A3
Column: mmc1.pdf-14-CKMT1B

Genes (24): ADAMTSL1, AMFR, ANKRD11, ARF1, BMP1, CLEC7A, CPLANE1, CTC1, DHDDS, DNAJC19, HSPA9, IL11, LYZ, PSMC4, PTPN3, RDH5, SC5D, SCAP, SLC25A42, SLC39A14, SPTLC2, TBX21, TIMMDC1, TUFM
Column: mmc1.pdf-14-AKAP9

Genes (21): CD247, CGA, DLST, GLIS3, HSP90AB1, LAMC2, LDHB, LEAP2, LTC4S, MFAP2, MTO1, PKD2L1, POGZ, PRKCB, PTK2B, PTX3, SLC52A2, THRAP3, TRPC6, UGT2B17, UVRAG
Column: mmc1.pdf-14-NUBPL

Genes (24): AKR1C2, ALOXE3, ASPH, C1R, CALM2, DMPK, DNAJC21, FGF7, HACD3, IL23A, ITGAV, KRT17, MFSD2A, NDUFAF2, NTF3, PDE6B, PF4, PRKACG, PRODH, PSMA7, REG3A, RFXANK, SLC35A2, VAMP8
Column: mmc1.pdf-14-CCR7

Genes (24): ALDH6A1, AP1B1, AREG, BCAR1, CCNE1, CLTC, DDHD1, DSC2, ENPP2, FOXF1, GAD2, HDAC3, KLRK1, NOD1, NR1D1, NT5C2, OGT, PDE4A, RPS26, SLC25A24, TCTN3, TRPS1, UBB, UBE4A
Column: mmc1.pdf-14-RIT1

Genes (23): ABHD12, ARID1B, CARS2, DNAH5, FOXP2, GAN, GHSR, HINT1, KAT6B, NUP98, PDZK1, PRDM16, PURA, PXDN, RELB, SH2B1, SLC51A, SLC6A14, TBX1, TPH2, TPM3, TULP3, UBA1
Column: mmc1.pdf-14-RUNX3

Genes (21): ADH4, AP4M1, ATR, CAND1, CASP7, CEP120, DDB1, EPHA2, HERC2, LSM11, MAPRE2, MSN, MYO5A, NDUFB11, NEDD4L, RBP3, SEPTIN9, SIL1, TCAP, TNC, TRMT10A
Column: mmc1.pdf-14-PSMA6

Genes (22): ACAD11, AMH, ARPC1B, ASAH2, CARD14, CLCN2, CSF2RA, DLK1, GALNT2, GNB2, L2HGDH, PAX3, PAX5, PCDH15, REEP1, REL, RLIG1, SEMA4D, SLC19A2, SMARCAD1, TOP1, USP8
Column: mmc1.pdf-14-MBTPS2

Genes (22): AGPAT1, ALG12, CHRNG, FAF1, FAM20C, GLYCTK, HLA-DRB5, IL19, ISG15, MED13L, NCAPH2, NOX4, PRPF8, RAB5A, RARS1, SGCE, SPR, STOX1, SYVN1, TMEM43, TUBA1B, VMA12
Column: mmc1.pdf-14-CCND2

Genes (22): AGRN, ANO1, CAMK2G, CCR3, CEACAM1, EDARADD, FMNL2, FOXC1, GCLM, HNRNPU, HPSE, IFI27, IL9, MYOT, NDUFA1, PRDX2, RPA1, SCGB1A1, SHANK3, SLC34A2, TRB, VPS4A
Column: mmc1.pdf-15-ARNT

Genes (24): AP2S1, COQ5, CTSS, CXCL1, CYP4B1, DNASE2, DVL1, EYA1, KRT1, MICOS13, NCKAP1L, NHP2, PDE4D, PIEZO2, PPBP, PRPH, PSMD2, SHARPIN, SLC25A17, SLC3A2, STEAP3, UQCRB, WARS1, XYLT2
Column: mmc1.pdf-15-GJA5

Genes (22): CFAP92, CISH, CTNNA3, ECI2, EVC2, FANCB, GREM1, INPP5D, IRF8, MAP4, MAVS, MC2R, MSH3, NDUFA9, NDUFAF8, PER2, PTGDS, SNRNP200, TSLP, TUBB4B, TXNIP, VCAN
Column: mmc1.pdf-15-TTC8

Genes (22): AGTR2, AGXT2, ATP2B1, BCAS3, CALB2, COL6A2, EFEMP1, GAB1, GABARAPL2, IL36RN, INSIG1, KYNU, MAPK9, MICU1, PDE6A, PDPN, PPARGC1B, PSMA3, PTF1A, SCD5, SNAP23, TBX20
Column: mmc1.pdf-15-KAT2B

Genes (24): ACVR2B, ASGR2, BICRA, BRAP, CD58, CNR2, CPT1C, DIO1, F2R, FOLH1, GATA5, GPX3, LGALS3BP, NDUFS6, NECTIN2, P2RY12, PCBD1, PDIA3, SERPINA7, SLC52A1, SPTLC3, TANK, WDPCP, ZIC2
Column: mmc1.pdf-15-NCOA3

Genes (23): AGO2, BLVRB, BMP7, CORO1A, CWC27, DIO2, GPX2, GTF2I, HDAC8, HTR2C, LAT, LGALS1, NDUFAF4, NIPBL, NONO, PIN1, PLA2G10, PPIB, REPS1, RTN4, SGCA, SLC51B, VAMP3
Column: mmc1.pdf-15-GUCY2C

Genes (24): ACAT2, ADH7, APOC4, ARHGEF10, ARID2, ATP11A, BANF1, CAP2, CASP2, CTSL, EPOR, FOXA1, IL16, INCENP, KHDRBS3, MAN1B1, MPDU1, NSDHL, PRLR, PSMB10, RNASEH2A, SLC6A8, XK, XPA
Column: mmc1.pdf-15-CFP

Genes (25): ACSM1, CACNA1D, CALM3, CAMK2B, DCLRE1C, DHX16, DMGDH, EHMT2, GABARAPL1, HERPUD1, KCNJ2, LTBP4, LZTFL1, NRL, PER1, PITRM1, RNASEL, RPLP0, SHMT2, SLC5A1, SLC5A7, SNTA1, TBCE, TPX2, WASHC5
Column: mmc1.pdf-15-KISS1

Genes (24): ADH1A, ALDH1L1, ALG3, AOC3, APLN, ATF2, CEACAM6, CHEK1, CREB3L3, CTDP1, KMT2B, LECT2, MCPH1, MED1, NDUFAB1, PLCB4, PPP1CA, RHCE, RIPK3, SEC61B, SNAI2, TAC1, TAF6L, TPR
Column: mmc1.pdf-15-MARCHF6

Genes (25): ACOT7, ALOX15B, AXL, CAPN1, CCND3, CEP19, CROT, CYP51A1, DLL4, EFL1, ENTPD1, GABRB3, HHIP, IRF7, JCAD, MBD5, MLST8, PGM3, POT1, PRDX6, SECISBP2, SLC22A2, TNFRSF9, UGP2, WTAP
Column: mmc1.pdf-15-ATP5F1E

Genes (23): ARG2, ARL3, B4GAT1, CHRNA7, CLDN16, DRD1, GBF1, GHRH, HCK, KCNA1, MTAP, MYRF, NDUFC2, NLRC4, NR4A1, NUS1, PFAS, PSMC1, RNF216, SOX4, TFPI, TRIM37, UBE2D1
Column: mmc1.pdf-16-AAK1

Genes (23): APOM, AQP9, CERS1, CTSF, DTNA, GNAI2, HNRNPH1, HSD17B1, HSPA1B, HYLS1, LACTB, MAP1S, MED23, NOP10, PLOD2, SLC1A1, SLC4A4, SNAPIN, SRP54, STRA6, SUFU, THRA, TMEM106B
Column: mmc1.pdf-16-PLA2G5

Genes (25): ACKR1, ADRA2A, AKR1B10, CERS3, COA8, COL6A3, CSF3R, DAPK3, DISC1, EXOC3L2, FDX2, FDXR, FGF8, KDM1A, KLF11, LIPF, MSTN, NQO2, PROCR, PSMD3, SRY, STMN1, TRAPPC9, UQCRFS1, ZNF335
Column: mmc1.pdf-16-KRT20

Genes (25): ADAMTS9, ANKRD26, AQP1, ATP8A2, CACNA1H, DPM3, ECI1, INSIG2, KIAA0319L, LORICRIN, LPP, MTNR1B, NACA, NACC1, NUP107, OXCT1, PKMYT1, RAB3GAP1, SERPINA12, SLC33A1, SNRPN, TMEM138, TNFRSF4, TRAPPC11, TRMT10C
Column: mmc1.pdf-16-YME1L1

Paper: PMC12756533 (part 1 of 3)
